Paper: PMC6245936
Gene lists read by software from the paper's tables and supplementary files (Rummagene). Names were converted to human gene symbols, whatever the organism studied; row order is not kept.

Column: 12943_2018_908_MOESM4_ESM.xlsx-Samples_DiffExpresion_cluster-GeneID
Caption: To find the target genes of miR-1178-3p that could be regulated by circFNDC3B, T2**4**  The differentially changed genes were screened in both T24 and UM-UC-3 cells treated with circFNDC3B siRNA1 and siRNA2. (XLSX 19 kb)
Genes (90): ADAM15 AKAP12 ALDH1A2 AMPD3 AP1G2 APOBEC3H BBX BICD2 BIRC3 CASP7 CCND1 CD24 CD82 CDH10 CDKN1A CEBPB CEP97 CERCAM CHST14 CXCL8 DCBLD2 DHX37 DUSP3 EHD1 ELFN2 EPDR1 EVI5L EXTL3 FAM171A1 FAM32A FOXP4 G3BP2 GANAB GDF15 GNPDA1 GPR157 H1-10 HIPK3 ID3 KIAA1217 KIF1C KLF13 LPCAT1 LRRC4B MESD MMP9 MYO15B NDUFS2 NEXN NFE2L1 NFKBIA NFKBIE NOLC1 NTN4 PALM3 PERP PFKL PLAU PODXL2 PPP1R1C PRDX4 RGS19 RPL26L1 SETD7 SH2B3 SLC4A8 STK40 TCF3 TCF7L1 TENM4 TLE5 TMC1 TMEM158 TNFSF13B TOMM22 TOP1MT TP53TG3 TPM4 TRAF1 TRIB3 TUFT1 UHMK1 VAT1 VWA3A ZDHHC16 ZFP36L2 ZFYVE21 ZNF573 ZNF664 ZNF892

Column: 12943_2018_908_MOESM4_ESM.xlsx-Samples_DiffExpresion_cluster-GeneName
Genes (89): ADAM15 AKAP12 ALDH1A2 AMPD3 AP1G2 APOBEC3H BBX BICD2 BIRC3 CASP7 CCND1 CD24 CD82 CDH10 CDKN1A CEBPB CEP97 CERCAM CHST14 CXCL8 DCBLD2 DHX37 DUSP3 EHD1 ELFN2 EPDR1 EVI5L EXTL3 FAM171A1 FAM32A FOXP4 G3BP2 GANAB GDF15 GNPDA1 GPR157 H1-10 HIPK3 ID3 KIAA1217 KIF1C KLF13 LPCAT1 LRRC4B MESD MMP9 MYO15B NDUFS2 NEXN NFE2L1 NFKBIA NFKBIE NOLC1 NTN4 PALM3 PERP PFKL PLAU PODXL2 PPP1R1C PRDX4 RGS19 RPL26L1 SETD7 SH2B3 SLC4A8 STK40 TCF3 TCF7L1 TENM4 TLE5 TMC1 TMEM158 TNFSF13B TOMM22 TOP1MT TP53TG3 TPM4 TRAF1 TRIB3 TUFT1 UHMK1 VAT1 VWA3A ZDHHC16 ZFP36L2 ZFYVE21 ZNF573 ZNF664
